Source: Rummagene, which extracts columns of genes from supplementary tables. Genes are given as human symbols even where the study used another organism, and not in the table's order.

Genes (23): RELA TLR8 IRF3 TLR9 TLR7 NFKB2 TLR3 TLR2 ACE2 MYD88 TMPRSS2 IL6 NFKB1 TLR4 TPCN2 FURIN CTSL MAVS CXCL8 REL IRF7 IFNA5 IFNA8
Column: Table_2.DOCX-0-Gene_ID
Caption: Click here for additional data file

Genes (5): TPCN2 TMPRSS2 FURIN CTSL ACE2
Column: fimmu-12-653489.nxml--Gene_ID; fimmu-12-653489.nxml--Gene
Caption: **Table 1**  Genotype-phenotype associations of genes involved in viral entry of SARS-CoV-2ACE2TMPRSS2FURINTPCN2CTSL

Genes (21): TICAM1 TLR4 RIGI IFNA5 TLR3 RELA IL6 TLR7 IRF3 TLR9 IFIH1 MAVS NFKB2 TLR2 CXCL8 MYD88 IRF7 IFNA8 TLR8 REL NFKB1
Column: Table_1.docx-0-gene_ID
Caption: **Supplementary Table 1**  Click here for additional data file

Genes (18): IFNA5 TLR9 NFKB2 TLR4 TLR3 IL6 NFKB1 TLR7 IFNA8 TLR8 TLR2 REL RELA IRF3 MAVS IRF7 CXCL8 MYD88
Column: Table_1.docx-0-gene
Caption: **Supplementary Table 1**  Click here for additional data file

Paper: PMC7982482
